Gene lists read by software from the paper's tables and supplementary files (Rummagene). Names were converted to human gene symbols, whatever the organism studied; row order is not kept.

Genes (258): GLDC CLDN7 STOX2 OAT HELLS RPL37 AUTS2 ADPRH ACER2 PEG10 TNFRSF19 YAF2 WNT1 SP5 DDAH1 NECAB2 APP TMEM132C CHST2 MAB21L2 GALNT1 FBN2 HESX1 KRT18 UBE2K CHCHD10 EFNA2 SERF1A ALDH1A2 FZD3 EZR RASGRP2 ILDR2 TLE5 CALD1 MYLK OTX1 RPA3 NRIP1 POU3F1 GLS PODXL TLE4 CKB VAMP8 HS6ST1 PCDH18 PHLDA1 ERMN IFITM3 SORBS2 SCUBE1 FBLN1 RND3 PRTG MEIS2 ARK2C NR2F2 VCAN HMGN3 WSCD1 NDN RPL35 SIX3 RBPMS2 HES3 EFNA5 LPAR6 IRX3 SPRY2 SPINT2 DMRTA2 ZFHX3 BAZ1A PAM RAX HES5 STMN2 NDUFV3 ECI1 FLRT3 WFDC2 ZDBF2 NAV2 SCUBE2 MID1 FOXG1 LGALS1 ATP5IF1 MYCN BASP1 SPARC IFITM2 LIX1 TCF7L1 SOCS2 GAS1 PCSK1N PTPRZ1 HPRT1 LMO1 PLAGL2 WLS ZFP36L1 CNTNAP2 FAM181B FZD7 POU3F2 PHC1 SOX21 RFX4 MSX1 MACROH2A1 RO60 FLNA CD24 IRX5 GREB1L PALLD NR2F1 LARS2 IFITM1 MEX3B TMEM256 DDIT4 NRCAM ZFHX4 PAX5 SPON1 LARP7 DUSP5 ERAS VSTM2B FZD5 LHX2 IGFBP4 ATP5ME FIGN IGFBP5 IL17RD L1TD1 DDT WNT8B CGNL1 PFN2 FOXD4 LRPAP1 CLDN6 AXIN2 EN1 FOXD1 EXOC5 ZNRD2 ZIC2 EPCAM NRP2 SIX6 DNMT3B VIM APOE HES1 RRAGB NRG1 EHBP1 HMGA2 CDH2 MTSS1 CD47 IQGAP1 H2AC8 EFNB2 MAGEH1 ZBTB16 JAG1 NAV1 IRX1 DLK1 CRB2 HIPK2 SNRPN FEZF1 EMX2 ZIC3 ZMYND8 CELF2 FGFR1 MYCL LY6E DKK1 NUMA1 SPRED1 CDH1 PIM1 NDUFA12 XPOT PAX3 CRIP2 HMGN5 NHERF1 IDI1 TCF7L2 BARHL2 MCF2 TMEM108 PLCB4 LSR DST POU5F1 TOX3 PTN TENM4 MEST RAB25 HOPX PAX6 DPYSL2 MAF ZIC5 IGDCC3 ZFP36L2 SACS SALL1 H2AC15 KHDRBS3 ZIC1 POLR2L EFNB1 ADGRL2 SP8 MLLT3 SMS RPRM H4C4 FGF8 UCHL1 ZEB1 GREM1 FGFR2 PLIN3 GSC ARX PIM2 TNRC18 PLAGL1 CYP26A1 PRKCI EMB SALL4 CCND2 MIB1 MT-ND6 MRPL34 PCNT TAL2 RFLNB CFL2 TAB2 GLI3
Column: media-5.xlsx-FB-Unnamed_0

Genes (263): HES3 MYC EFNB2 LY6E LARP7 PIM1 COL2A1 BASP1 LEF1 WNT8A RPA3 RBPMS2 SHISA2 CLDN6 MT-CO1 NDN POU3F2 IGFBP2 IRF2BPL LSR PHLDA1 OXCT1 SOX9 TENM4 VSTM2B LGALS1 APOE MYH9 EXOC5 FAU PLAGL2 IL17RD UBE2K HS6ST1 NKD1 ZBTB16 PPP1R9A FAM181B LIX1 ZFHX3 H2AJ RAI14 EFNB1 PAX3 SERF1A ZIC1 MAN2A1 ZNRD2 RAB28 TUBB3 SMS CUEDC1 HDAC6 LMO1 WLS NPTX2 MYCN PDGFA TLE4 SIX3 CHD3 NR2F6 EFNA5 MSX1 PCSK1N SPRY1 ASCL1 SP5 ABLIM1 HES5 FLRT1 DNMT3B TLE5 MYO10 EPB41L4A MAB21L2 IGDCC3 FGFR2 WSCD1 ZFHX4 MN1 RPL37 NR2F2 ADPRH NREP CMTM8 UCHL1 CELF2 WNT1 ZIC3 RO60 EHBP1 RFX4 LCORL L1TD1 NR2F1 HESX1 AKAP12 CCND2 DPYSL2 SORBS2 KRT18 GALNT1 TSPO EZR CXCL12 FOXD4 EFNA2 RASGRP2 SOX13 CCND1 EPHA4 INA SOCS2 KRT8 EN1 VEZF1 CALCA SEPTIN3 MEST PKDCC TMSB10 TPBG WFDC2 DST GAS1 ARL4A LDHB UPP1 CDH2 JAG1 MID1 CDH1 MEX3B CGNL1 OTX2 LSM7 PRKAR2B CHST2 MYCL SPRY2 EN2 FST H2AC15 GALNT7 SNRPN OAT RFLNB STMN2 PCNT FKBP11 FGF8 ECI1 NAV1 AXIN2 PEG10 THBS1 PHOX2A MT-ND1 MAML3 PLEKHA1 RPS29 CHCHD10 ATP5ME MAGEH1 POU5F1 PHLDA2 PAM FZD5 SPON1 TSPAN13 H2AC8 STOX2 TNRC18 MACROH2A1 LHX5 FZD10 ACER2 SOX21 IRX2 ARK2C CLDN10 TCF12 CELSR1 MT-ND6 PLS3 VCAN CYP26A1 BAZ1A PLCH1 FGF17 SPARC FLRT3 NHERF1 IGFBP5 PAX8 PAX5 FIGN DLL1 PTN RRAGB KLF3 CKB TCF7L1 PHC1 GREB1L RPL38 ZEB1 PDHA1 OTX1 TMEM132C KLHL9 SPINT2 TOX3 HSP90AB1 MRPL34 PALLD ELAVL3 RPS21 MT-CO3 RGMA GLRX NDUFA12 ILDR2 EFNB3 EPCAM POLR2L CRABP1 PRTG ARL5B FGFR1 RPL41 TRH SPRED1 FEZ1 FZD7 SALL1 DUSP6 LAPTM4B FZD2 SALL4 NKX6-2 IFITM2 DDIT4 PLP1 MLLT3 PFN2 PIM2 ENPP2 NDUFV3 ZFP36L1 NRIP1 MYLK IRF2BP2 RPL35 FLNA TIMP3 FZD3 NDNF IQGAP1 ERAS EMB MSMO1
Column: media-5.xlsx-MB-MHB-Unnamed_0

Genes (321): MKRN1 ZMYND8 DQX1 TNFRSF19 PCSK1N LIX1 TCF12 FIGN H3C6 RANGRF CDX1 GRSF1 MYLK MEX3B GRB7 DHCR24 KCNA1 PHLDA2 SEMA4F PHC1 MN1 DDIT4 PLAT PIM2 H4C8 TRH JAM3 PPP3CA APOE KDM7A WFDC2 SMYD2 WNT1 GBX2 CXXC4 OAT UPP1 GLS BST2 TBL1XR1 ADAM12 MEOX1 DPYSL5 TLE5 SPRY2 METRN DUSP9 NRIP1 WLS ID1 FOXD3 CDH1 OXCT1 HNF1B ARHGAP29 BCL2 MSX1 IFITM3 EFNB3 ZNRD2 LSR TNRC18 IRX5 SPINT2 SSBP2 ZYX FHL1 FZD3 MEST STOX2 PAK1 CD47 SEPTIN3 NCALD IQGAP1 ZFP36L2 NUAK1 CHD9 CDKN1A TENM4 HOXB4 PRSS23 MT-ND6 ITM2B FZD10 MRPL34 FRAT2 TSHZ1 ILDR2 MEF2C NSG2 HPRT1 ZEB1 POU3F1 LRATD1 PALM3 CYP26B1 IRX3 ERAS SLC2A1 VIM JAG1 NREP EPHA7 NDNF NBEA KMT2E SKAP2 NNAT FGF3 SMOC1 RPRM MAF HOXB1 ROBO2 HOXA1 SFRP2 PPP1R1B PFN2 EPHB2 OTX2 CRABP1 SOX9 MLLT3 BTBD17 CXXC5 FGFR2 NHERF1 IGFBP5 ZMYND11 ADGRV1 CDH2 H2AC8 SFRP5 GOLGA3 LDHB SFRP1 APLN EXOSC2 EGR2 P4HA1 SIRPA PAX3 KDM3A TOX3 BASP1 EGFL7 PHLDA3 MYCL HOXB8 PAX5 FST LY6E FIGNL2 CKB NRP2 VSTM2B TMSB4X BOC CDX2 HES5 EPB41L4A POLR2L MYCN FAM181B ALPL EPCAM GLI3 ID2 TIMP3 SALL4 PALLD ZSWIM6 NR1I4 MAFB ARK2C EN1 MAGEH1 PEG3 FKBP11 MID1 KIF1B LHPP IER5 FOXP1 NAB2 LMO1 RFX4 HOXD4 NXN GALNT1 HOXB2 CDON POU5F1 TLE4 DPYSL2 ACER2 SKIDA1 COL1A1 CHST2 DST EPHB1 PEG10 CASZ1 POU3F2 VANGL2 ZNF423 WNT8A KBTBD11 HOXB3 COL2A1 NKX1-2 NPTX2 PAX2 APELA NAPSA EZR EPHA4 ACLY ISYNA1 KLF3 EFNB2 RASGRP2 CHCHD10 GAS1 MOGAT2 H4C4 EFNA5 PIM1 DACT2 PAX6 KRT18 RBP1 PRRX2 TAGLN2 BCL2L11 ABLIM1 NDN ZFHX4 SPON1 ETV4 ECI1 SOX21 CACNG4 PLXNA2 PTPN13 DNMT3B FGFBP3 L1TD1 NKX6-1 RBPMS2 NR2F2 PDGFA COL1A2 CELF2 ADPRH OPCML RAI14 MEIS1 ZBTB16 H2AC15 UBL3 PTN VGLL3 NUDT4 LGR4 NEFM UBASH3B IFITM1 MTSS1 GCAT TMEM47 SP5 FEZ1 ADGRL2 FJX1 MCC TUBB2B SEMA6A CGNL1 NECTIN2 DOCK7 TCF7L2 NR2F1 SLC7A3 PLCH1 IGFBP2 PDE11A MACROH2A1 ZDHHC20 MAPK10 GDF10 FHOD3 HOXA2 AKAP12 PHOX2A NDUFA12 LRP2 SEMA3E ZIC3 SALL2 EPHA1 SOX2 THBS1 TMEM108 LGALS1 RPA3 HOXA3 HES3 CYP26A1 TSC22D1 ATP5ME FZD7 IKZF2 NKX6-2 CXCL12 CMTM8 SERF1A SOX1 IRX2 PHGDH
Column: media-5.xlsx-HB-Unnamed_0

Genes (544): SRCIN1 RGS2 IRX5 ALDH1A2 EN2 ASCL1 MXRA7 KCNA5 TUBB2B FBN2 NFIA HSPB8 ADGRG1 MYO10 IRX3 UTRN ARX SP5 LGR4 PRSS35 PAX6 NRGN PTX3 SLC39A8 ADA FBLN2 TNNT1 RBPMS2 WIF1 SALL1 NAV2 THSD4 CALB2 SOX1 FZD5 FRMD4B SHROOM3 PIM1 ARHGAP24 PPP1R1B SPARC MYCL LGI1 TCF7L1 FGF17 EZR FZD8 TRH CADPS2 GLI3 CALCA DKK1 INA MEF2C TMTC2 CYP26C1 STK26 TUBB2A MAPK10 RASSF2 FOXG1 FZD2 CLU NCAM1 NKD1 SERPINE2 TMEM132C LRATD2 KRT18 MYO5B CHD3 CAMK2N1 PLEKHA1 GBX2 EXOC6 LMX1A SHTN1 TSPAN18 SOX13 RFLNB SPEG IRX2 COL9A2 MAB21L2 TRABD2B BARHL2 IQGAP1 TMEM38B METRNL OLIG3 EPHA7 RBFOX3 MEX3B ID1 FOXA1 S100A10 ARID3B WFDC2 EPB41L4A NKX2-2 ENPP2 SMOC1 NRP2 NEXN KLHL13 WNT5B CKB NRG1 AFF1 PEG3 HES3 ACER2 CITED2 TAC1 POU3F2 MN1 ELMO1 NECAB2 SCUBE2 BTBD17 GPRC5C MPPED1 ID2 SDK2 PDGFRA GPC3 RBM24 IRF2BPL TCF7L2 FEZ1 SLIT3 EBF1 SCRN1 ARID3A NEDD9 SPINT2 NTRK2 NOG FST ERMN RAI14 ARHGEF28 DKK2 CACNG4 LRATD1 TSHZ1 MYLK PTCH1 CALD1 PAK3 TMEM35A CHST2 QPRT ISM1 GDF10 PKNOX2 MAFB ARHGAP29 AKAP12 BEX3 PLEKHG1 CTHRC1 PRMT8 FZD4 DACH2 WNT7B ACLY NAB2 NEBL IGFBP3 SPRY1 POU3F3 MYB WLS WNT8B EDARADD PKDCC IL17RD NRIP1 IRS4 CNTNAP2 SELENOP TGFB2 GADD45G CNKSR2 NKX2-1 SALL3 FLRT2 PAX2 SP9 GPX3 SYT11 NNAT S100A13 DMRTA1 RBP1 PEG10 CHCHD10 EFNB3 IGDCC3 EFNB2 RAMP2 MEIS1 TRIB2 PCSK1N CDKN1C MIP ERICH2 IFITM1 PCYT1B TTC28 FHAD1 EDN1 MAP2 RPRM FGF8 SEMA4F PDE11A IGFBP5 GLDC PAX7 DMRTA2 PBXIP1 FAM181B GRIK3 GMPR WNT5A NHERF1 PEX5L TNFAIP6 IGFBP2 LARGE2 PCDH8 FAM53B FHOD3 TIMP4 CPE FAM13C ADAM12 ST8SIA4 SPINK1 LGI2 GALNT10 SULF1 COBL NOTUM PCP4L1 DBX1 TRIL ARL4A DUSP6 MLLT3 ANO1 ETV5 CXXC5 CPLX2 DUSP5 CRIM1 FNDC3B NR1I4 PRSS23 NRIP3 NUAK1 RAX CXXC4 CMTM8 TLE5 APELA SLC2A1 TOX3 THSD7A AMOT ROBO2 EFNA2 JAG1 SPARCL1 VEGFC OGFRL1 LDHB BMP7 ZIC1 HOXB2 LIMCH1 ALPL CELSR1 COL1A2 LRTM1 NAB1 DLK1 ILDR2 CACNA1G PLS3 STMN2 KRT8 THBS1 LHX5 CYP26A1 MCF2 LAPTM4B SNX30 LIFR NTF3 CASZ1 GREM1 PLXNA2 FGF18 SYT7 SOX5 SOX21 GAP43 PEAK1 LMAN1 FHL1 ZFHX3 PHLDA2 DACH1 GPC4 HOXA2 CERCAM SAMD5 RND3 TENT5A LRRC7 AUTS2 KIF21A HESX1 PYGL CYP26B1 SLIT2 CEMIP2 GPD2 PTH1R CBLN2 MAOB TSPAN13 HOXB1 EPHA4 PTN FREM1 FAM174B PTPRZ1 CD47 CERS4 MMP14 ZIC2 NEUROG1 FEZF2 DMRT3 HDAC11 FGF3 TUBB3 NRP1 COL2A1 SORCS2 SLC35F1 NKX6-2 MSX2 PAX3 GRIN2A LPAR1 RHPN2 FEZF1 POU6F2 LRRTM3 ITGB8 SHH OTX1 POU3F4 GJB3 EN1 AFF3 UPP1 WNT8A CACNA2D1 EPS8 CD24 PARVB TSHZ3 HDAC6 PID1 PHLDA1 SEMA3E CLEC2L OAF PLAT EMP1 NPAS3 RFX4 LMO1 EYA2 TUBB4A NR2F2 PAPPA DEPDC7 VIT GSC GRTP1 SLC44A5 WNT4 MKRN1 EFNB1 PIM2 NTN1 OTX2 SLCO3A1 TAL2 MEIS2 EGR2 CNPY1 NSG2 KLHDC8B TCFL5 SHISA2 VSTM2B COL1A1 FILIP1 LMX1B TMEM108 ITGB5 TOX2 OPCML GAS1 TUBB6 CRABP2 FOXD4 ERAS PDZRN3 FLRT3 SEMA6A PLCD4 HES5 WNT3A FHDC1 NR2E1 NRCAM CTNNBIP1 BOC WFIKKN1 SOX6 RASGRP2 HSD11B2 ZIC3 DSEL RNF152 ZIC5 SP8 OLFML3 GSC2 VAX1 CRABP1 PLAGL1 ZFHX4 PAX8 TRPS1 UCP2 RAB3B NKAIN4 HOPX JAK2 SCUBE1 ADAMTS19 TIMP3 VGLL3 SPON1 SOX9 NAPSA PLP1 SIX6 PRKAR2B TNFRSF19 CACNB3 TEX15 VIM ZNF423 GLIPR2 VANGL1 TAFA1 PAX5 SCD WSCD1 FZD10 LIX1 RLN1 PAM FAM110D MSX1 FOXD1 FOXA2 CLDN10 PCSK2 ITGA6 NKX6-1 FABP7 FOXB1 NCALD AXIN2 LPAR4 BCL2 PDE4D GBX1 SIX3 WNT1 DMBX1 NTNG1 HES1 MECOM PHOX2B NEFH EMX2 EHBP1 LHX2 KLHL14 NREP NXPH1 PLTP HOXB3 CCNJL BATF3 NKX2-4 KCNA1 IRX1 SGTB FZD7 SPRY2 CHST15 ELMOD1 FGFR2 ATP2B4 MAF SORBS2 LTBP1 GALNT7 FAM181A NR2F1 FREM2 FLRT1 SLC1A3 CRIP2 PHOX2A TPBG ABCG5 ME3 SPRED1 CAPN6
Column: media-8.xlsx-Sheet1-Gene

Genes (175): TOX2 ZEB2 LMX1A ZIC4 MYB PBXIP1 PAX7 BARHL2 LHX2 FOXD3 GLI3 PAX3 HES1 FEZF2 CSRP2 PEG3 NPAS3 EN1 PCBD1 DACH1 TCF7L1 TCFL5 MAF MECOM NR2E1 SMAD3 PAX5 MEIS2 ID1 AR PRRX2 EGR2 ZFHX3 SOX6 LMX1B NFIA ETV5 PTX3 HES3 FOXD1 TRPS1 BATF3 HOPX NAB1 ZIC2 TFAP2C POU3F2 TSHZ1 MAFB DMRTA2 SP5 HOXB3 ASCL1 TGFB1I1 CXXC4 CITED2 NAB2 TLE1 CASZ1 TFAP2A SOX9 BASP1 FOXG1 FOXA1 ARID3A MAML3 SOX1 HESX1 SOX13 FOXA2 DMRTA1 EN2 DLX5 NKX2-4 POU3F3 GBX1 AFF3 TLE5 INSM1 DMBX1 PLAGL1 GLI1 SOX5 TAL2 NKX2-1 LMO2 TWIST1 GSC2 NR2F2 DACH2 HIVEP2 DBX1 SIX3 PAX8 ZIC3 IRF2BPL GBX2 IRX2 NKX6-1 BARHL1 IKZF2 DMRT3 FOXD4 IRX3 RARB GSC TSHZ3 ARID3B NR2F1 WWC1 FEZF1 HOXA2 TFAP2B POU3F4 TCF7L2 MEF2C EMX2 EBF1 ZIC5 STOX2 PKNOX2 PAX6 OTX1 ZIC1 ARX AFF1 FOXB1 ZNF423 RFX4 MXD4 OLIG3 ARID5B NKX2-2 MSX1 CXXC5 PROX1 HES5 ZFHX4 KLF3 FOXO1 SIX6 HOXB1 SALL3 SALL1 ID2 TOX3 LHX5 RAX NEUROG1 SOX21 MSX2 POU6F2 NRIP1 IRX5 NEUROG2 OLIG2 TSHZ2 PAX2 MYCN PHOX2A BHLHE41 MN1 POU3F1 OTX2 PHOX2B SIM2 NKX6-2 MEIS1 ZBTB38 VAX1 SP9 SP8 HOXB2 IRX1 MYCL
Column: media-9.xlsx-Transcription_Factors-Gene

Genes (140): SPON1 SDK2 NCAM1 JAG1 NXPH1 COL9A2 SEMA3A CX3CL1 PLTP SERPINE2 S100A10 SEMA6A FGFR2 COL2A1 EFNB2 RSPO2 CDH6 TCN2 BMP5 NTNG1 JAK2 EPCAM FGFRL1 THBS1 VEGFC RBP4 EFNB3 EDN1 WNT1 EPHA4 ITGA6 F3 WNT3A SLIT3 NLGN3 FZD7 FAT4 FGF3 NID1 CD47 SPARC SHH SFRP2 EFNA2 DKK2 IGDCC3 EPHA7 FGF18 CXCR4 AR GNG2 DLK1 JAM2 OPCML PTCH1 DRAXIN NID2 PTPRD WNT4 SLIT2 TGFB2 RSPO1 WNT8B IGFBP5 PTPRZ1 VCAN COL1A2 WNT7B PTN APELA LTBP1 FGF17 PAM COL1A1 ETV5 FLRT1 LGI1 PLAT SCUBE2 GPC3 CTHRC1 CLU MMP14 RGMB FBLN2 ACKR3 SPINK1 WNT8A TIMP3 KCNA1 ANGPT1 RLN1 EFNB1 EDNRA GDF10 SEMA3E TAC1 GPC4 SEMA3C RGMA NTF3 ILDR2 WNT5A PDGFRA SEMA4F DKK1 VIM LGI2 NTN1 NRCAM NRXN3 SEMA3F DLL3 UNC5C BMP7 ITM2B NRP1 FLRT3 IGFBPL1 FGFR3 SFRP1 FGF8 BOC SELENOP TRH CD24 WNT5B CALCA LIFR IGSF21 IFITM1 FLRT2 NR1I4 IRS4 ITGB5 NRG1 FRZB EDNRB WNT3 NRP2
Column: media-10.xlsx-Ligands-Gene

Genes (101): CTHRC1 THBS1 NRCAM BOC EPHA7 CDH11 RAMP2 CD47 KCNQ3 SIRPA FLRT2 NTNG1 VANGL1 EPHB2 IGDCC3 JAK2 IL17RD EFNB2 COL1A2 NRP2 SLITRK6 VSTM2B SDK2 COL2A1 CLEC2L FZD8 GAS1 FLRT3 EDNRB OPCML FLRT1 CDON FGFR3 UNC5B WLS TNFRSF19 SLITRK2 LRTM1 F3 THSD7A JAM2 VCAN LGR4 LPAR4 FZD4 NTRK2 NRXN3 PROKR1 GREM1 LRP2 NRP1 ITGB8 GPC4 NLGN3 PTPRD ITGA8 JAG1 FGFR2 LPAR1 ADGRL2 UNC5C FZD7 EPHA4 NCAM1 EDNRA FZD2 SORCS2 CLDN10 MBP LRRTM3 PTCH1 PTPRZ1 PLXNA2 NOTCH2 COL1A1 FZD10 EPCAM CXCR4 EMP1 PLXNC1 TSPAN13 FGFRL1 ADGRG1 CDH7 ITGA6 PTH1R ILDR2 ROBO1 ROBO2 EZR PCDH8 IGSF21 PDGFRA TNFRSF21 DLK1 FZD5 LIFR ITGB5 EFNB1 ACKR3 CELSR1
Column: media-10.xlsx-Receptors-Gene

Genes (1394): GIPC1 ANKEF1 ITGA6 FASN THBS1 AQP4 OLIG2 FEZ1 ARHGAP35 C1QBP PNO1 CKB MYEF2 DLG4 TMEM245 MAP4 LDHA PDIA6 PSMB10 MYH10 WDR70 JPH4 CRABP2 NPNT NEB CYCS TMEM97 DEK EPB41L2 NSA2 CHGA AMN EIF1B IQSEC1 VANGL1 TMCO6 RCN1 APOC1 RPL23 CECR2 DDX21 RPS25 PARK7 AKT3 DDX3Y AFF1 PDP2 RPS13 CYFIP2 RASGRP2 RPL32 GSTM5 INHA ZNF219 MCL1 AAGAB SALL2 ADAMTS9 NOP58 TMEM132C MRPL14 DPYSL5 DUS4L SNX10 BANF1 PLEKHG2 NUCLEOLIN NECTIN4 MAP1B RPS12 TXLNA ASXL3 KDM5D BTF3 MLLT10 SEMA6A PSKH1 MRPL12 NID2 TFAP2C KNL1 GCC1 TBL1XR1 ARL4C RPS3 HOXB1 RRAGB POLR2H SEC62 CCDC171 MEX3C WNT8B NUP62 HDLBP CRYZ TMEM205 ATN1 NES MCF2 RPL37 PDZD4 ARID1A LRRN1 NECTIN2 SC5D NABP2 BEX1 RPL38 ALKBH3 EYA2 CACNG4 TRAPPC6A CKS2 DYNC2LI1 TMEM108 RSRC2 CDH1 PRKAR2A RHOT2 TNRC6A GNAI2 MRPL30 MCM7 NOL9 WIZ PRTG NME4 PCBP4 MSI2 AMOT PDZD2 PNPLA7 PDS5B MAN1A2 LPAR1 PYCARD REXO2 ARK2C FAM110B PMF1 SLIT3 PIPOX CIAPIN1 BRMS1L IDH3G ARHGEF10 EAF1 ARMCX2 LRRC1 SRP14 RAN GRPEL1 EIF2AK1 STOX2 ZIC1 SNX30 ATXN2 IQGAP1 DBT DDX5 EIF6 SRM BMF MMP2 RPL22L1 VTA1 PDZRN3 TXNDC17 RBMS1 TNKS PRR36 DNAJB1 CENPF SCRN2 MAP3K10 GCSH DMRTA2 YWHAE EEF2K NAV1 RPS9 SCHIP1 PLS3 SLC38A10 SCG5 GRINA GRB10 FGF18 ACOT7 TNRC18 ACOT13 FZD9 APC CXXC5 PSEN1 PHB1 CALM1 RACK1 TIMM17A LIMA1 SRP19 NMT1 DIPK1A NARS1 TRPS1 PITX2 NEBL RPS4X UBR3 TAFA2 CRLF3 MED13L WLS SIN3A CROCC SOCS7 RPL17 TADA2B PCDH8 MTCL1 ECSIT MTA1 DUSP6 EFNA4 SHH MAGED1 SMIM14 RBM11 FOXP1 RAX YWHAH ADGRL2 CTSZ RGS20 GPC6 MRPL18 MID1 HMGN2 AIMP1 COXFA4L2 PRR7 IFRD1 TNKS2 BZW2 IRF8 CAPRIN1 TGFB2 BTF3L4 HRAS NME1 BMAL1 SKIL MLLT3 FLII ZIC2 PLIN2 ACTG1 SNAPC1 INSIG1 ZNF296 SEMA3E RB1CC1 NUDT3 NEXN TSEN15 MSMO1 ZFAND5 STXBP5 MACROH2A1 FGF3 AIFM1 HNRNPL EIF2S2 NPEPPS EEF2 RPL23A ABLIM1 ERAL1 NEK1 CTH MSX1 CHORDC1 HIF1A EIF4G2 KTN1 FAT1 HSBP1 EPHA4 MVK PTEN SNRNP40 SALL4 CTNNAL1 ARHGEF9 HOMER3 GNB4 DNAJC3 PTCH1 MXD4 ADAT2 TMSB4X GNAS LMO3 FBXO36 ACVR2A NDUFB5 DMRT3 TLX1 PCDH17 ELOVL7 UBL3 GSR BOLA2 KDM2B CFAP36 PPM1H IGF1R HESX1 GOT1 FDPS GAD1 BMPR1A RPS16 SLC19A1 TLE4 ASAP1 UNG DAD1 CD24 ANP32B NEDD4 DCAF7 SNRPD1 PGK1 EFNA2 SCRIB RPS6 WDR45B H1-5 NLGN1 BRD2 RARB EXOSC2 MTIF2 TIMP4 SGPP2 YEATS4 PAX7 RPLP0 IRGQ RPL12 TRIM35 NT5C3A SMS PA2G4 PLEKHA6 TUBB GBE1 MMD SPCS2 FBXO25 TRADD ZNF318 SCN5A CBFA2T3 PKDCC SLIT2 ABR TDRKH KIZ TWIST1 THOC7 PNP TMTC2 OTX2 RPS17 IER5 SIPA1L1 SULT4A1 TUNAR SF3B5 PHB2 UPF3B DHCR7 UGCG TRNT1 POLR2L TMEM38B TAF1D MAP2K6 INCENP IGFBP2 SKIDA1 TRIO SPG11 SSR4 DUSP16 DYNLL1 ABI3BP SIX6 ZCCHC10 NRK RPS11 BCAP29 RND3 SNAPC5 RPL41 FZD5 BDH2 HSPA8 SLC16A2 DCLK1 EIF4A2 OGT ANAPC15 RCC2 USP2 CALR HMGCS1 TPT1 FDFT1 HINT2 GNRH1 SMO KCNA1 EBF1 FZD2 ADAMTS1 RASL11A PSMC5 PTCD2 LIX1 ASTN1 DKC1 TARDBP VPS26A CRYBA1 SPRY4 ICA1 CSTB ATP2A2 CBLN1 FEZF2 EHBP1 NKX2-1 FOXP2 SOX11 TIGAR ADAMTS15 FAM204A MB21D2 AHI1 ATP6V1G1 DTNBP1 RPL30 TACC1 IRS4 BST2 APRT DOCK7 ABTB2 RPS19 FXYD2 SLTM DAB2IP ACTB TPM2 CRB2 LMX1A MAT2A METRN SUMO2 VCAN SGCE FGF17 SLC25A4 THNSL1 NTNG1 PIM1 LARP7 SQSTM1 LYPD2 KRT18 PTPRZ1 GREM1 PHF14 FTH1 RPL18A NT5DC2 AARS1 ATXN10 ASPSCR1 ZFYVE9 SOX9 GDI2 KASH5 PRKCA PPP1R14B FAF1 FUBP1 LSS TMCO1 USP14 PFDN2 POP5 MAF DGKD UGP2 PFDN5 LPP KLF2 NSDHL CNTNAP2 PRRX1 HPCAL1 TANC2 TOMM5 ANO1 SPON1 RBFOX2 RPS18 ACAT2 L1TD1 COX4I1 ZFHX4 RPL18 HES1 FOXA2 NSMCE4A ARX DCAF17 P3H4 RNF157 DZIP3 MEIS2 ALYREF BCOR APEX1 SHLD2 DGCR6 MRPS34 CREBBP ZFYVE21 TXN AGO1 TOMM7 GSC AMOTL1 AKAP9 ITCH TPD52L1 HELLS CHN2 ARMC5 NECTIN3 CTDSP1 CDH6 LY6E EEF1A1 PCYT2 CST3 PDHA1 PAQR4 PRDX5 CNN3 CFDP1 SCAPER CADM1 TMEM100 PLAUR HMGCR WDR53 SND1 PHLDA1 CHCHD2 EZH1 GMNN SKP1 GNAQ NKD1 PIGQ CCDC22 GLI3 MAST4 FKBP11 SP6 NHP2 AHSA1 DCLK2 NKX2-2 GOLM2 PHF5A EPHA7 MARK4 CFAP54 ARL6IP1 SRSF10 ITGA9 NKX6-2 NPPA TNK2 IL17RD PABIR2 FAM162A SMC1A PRKCZ FOCAD ZBTB16 DDX19A GNL3 FREM2 IGFBP5 HSP90B1 H2AC12 PHLDB1 MT-ND2 YBX1 TMEM47 AMOTL2 FLNB CD3E RPL5 DAAM1 ATXN1L TGS1 RSL1D1 CNOT3 MECOM SLC1A3 UAP1L1 MT-ND4L IMMP1L STK26 TAF6 SFT2D2 RPL36A RPL13 CITED2 TMED9 CKAP4 ADPRH SMPD4 HS3ST3B1 KMT2E CCDC177 SLC38A2 FRZB LZTS2 VSTM2B PAM RPLP1 VLDLR RTN3 SBF1 PCMTD2 SLC39A7 ATRX IFT25 HNRNPAB COPG1 KPNA3 CCND3 COBL CHD1 UFM1 EXT1 NAA38 HNRNPUL1 CITED1 TMA16 POU3F1 CCND1 SASH1 STX17 GTPBP4 PTGES3 PAPSS1 HMGA1 HK2 FBXO22 RHBDD2 CWC27 CNTD1 ARL4A RPSA PPP1R11 ZIC5 EDA PIM3 CASK ELOVL6 EP400 LHX2 TAC1 PABPN1 COL18A1 PTPRS TYW5 IRS2 RPL15 ABL1 RPS8 FUT8 HMGN1 SLC6A9 ZSCAN10 RPL8 FOXN3 VEZF1 HMGB1 EIF5B GPX4 XBP1 GAL SHISA2 COMT GCAT SCLT1 SP8 TMEM132B SRSF2 SESN3 NDUFS1 TOP2B COX7C EIF5A CSNK1A1 TRA2A RPL14 FXYD7 MPHOSPH10 HHIP ATP5F1E OSBPL1A MRPL1 MANF SBDS SLC16A3 SCD5 NTRK3 PDCD11 PPAT ZFR2 CIT RPGRIP1 PPP3CA RPL26 AGFG2 BMPER BOC ZC3H15 STK32B NRP1 PHC1 FBN2 PHACTR4 UBE2N MRPL52 OSBPL8 GTPBP3 NTF3 BLMH CEP350 TRIB2 DNAJB11 PIM2 KNOP1 DLL1 GGCT DNAJA1 FKTN GPC3 NIP7 B2M EML5 PLXNC1 TEAD1 SEL1L TENM3 MT-ATP8 SAMM50 SRPK1 IKBIP OLA1 TXNIP APP COQ9 CCNE2 PLEKHA1 TMEM9B PLOD2 RPL35A EEF1G DDX1 SCUBE3 PSMD11 YIPF5 MRPL42 METAP2 PER3 HDAC6 TGFB1I1 GALNT9 HNRNPH1 NAP1L1 FOXD4 ENO2 CNTFR MTPN AHDC1 RPL9 C12orf57 LSM12 MPRIP UBB TOMM40 RBBP7 P4HA1 MAPKAPK2 RPL4 EXOSC3 ARL6IP4 ATRAID GSK3B IMMT FBXW2 NUP88 NUDCD3 TIMP3 GAMT BTBD10 NDNF EIF3A GLDC DOK5 PUF60 ATP5MK CLDN6 PFKL KIF23 SNRPN DHX9 IGF2BP2 SMARCD1 ZNRF1 HSPA5 GLIPR2 GRAMD1B DPH6 HIKESHI CDK6 PRRG4 DMTN IGDCC3 JUND ANK2 PDAP1 RPL21 PRDX1 SEMA3A U2AF1 AUTS2 RPL27A RPIA AACS RBPMS2 RABAC1 RPS27A RPS29 LRATD2 GOLGA3 PIK3CA SET DHX37 DIAPH3 PPM1G ARRDC4 SLC27A2 CCNE1 G2E3 UBE4B SNX7 ATP6AP2 NVL ST13 PLPP3 BCAT2 FIGN CCDC90B PWP1 LIMK1 SIN3B COQ2 HOPX NINJ1 SECISBP2 ARHGEF28 MT-ND3 FAM181B IGF2BP3 MRPL20 PEX3 SBF2 TAL2 STRBP DSTN BEX3 SELENOS ATXN1 PRR5L RBFOX1 MYBPC3 MSH5 CBX3 DDX3X DGCR8 GLI1 TUBB4A FHL1 UGDH RYBP FST SREBF2 PHLDA2 TRIL RAB34 RPL7A TIA1 RASA2 ANKRD11 PTCH2 SLBP NNAT DPYSL3 UBR4 PRMT1 CDH11 IGFBPL1 MPHOSPH8 GALNT7 MRPL36 PMP22 GLB1 TENM4 PLEKHD1 ZFAND1 ILDR2 NOS3 RPS23 HSPA4 OLFM1 PIMREG ITIH5 RPL10A RNF170 GSE1 BTBD2 CCDC88A EFNB2 HSCB SSBP1 SERINC5 POR MCAT RPS5 SNRNP70 TASOR STMN2 HIGD1A NDN KRCC1 MFSD1 CEP57 SMAD4 PDIA4 STIP1 CLTB SPATA6 EIF3H PRP4K LRRC23 FBRSL1 HADH TXNDC11 PTBP1 UCK2 PBRM1 FBXO10 PIGX CDON PDIA3 ELOVL1 NENF TLNRD1 OTX1 PRELID3B LIPG ENDOV STARD4 PPA1 BOK TAGLN2 JARID2 SLC2A3 FAM133B PSMA3 GRB14 TMSB10 ANP32E PIGP MAP3K7 MAOB DYNC1I2 TAFA1 GLOD4 FOXD1 PRMT3 RPS15 WSCD1 CCNI NME2 HSD11B2 EDARADD LRRC10B RPS15A USP51 GKAP1 ZRANB2 SLC25A5 POLR3G TDRD3 UBE2K SRP9 DGKK CACNA1G ZBTB14 RGS16 RPL22 CHN1 GAS1 PSMC3IP FREM1 LAPTM4A GYS1 PLAT RRP15 RPL19 GPX7 PEG10 NCOA4 RPL11 PLEKHF2 HDGFL3 IFITM2 LPAR4 RTN1 BDKRB1 LSR SRSF1 NLGN3 ENTPD6 LRFN1 NHERF1 VEGFC BAZ1A PTH1R LAMTOR2 TMEM147 POLR2I RPS24 PQBP1 TRIM37 UBE2QL1 EIF5 TMEM14C RPL28 ABCF1 UTY NSMCE1 PMVK SERBP1 DARS2 CAPNS1 NFIA ATXN7L3B PORCN SQLE LDLR GADD45A NPTX2 GNG3 VPS35 CACHD1 NET1 TGIF1 SLC20A1 SETD5 RPS21 RDH10 KMT2A BABAM2 MORN2 EIF1 TXN2 CENPE MYL6 PRR5 RPS10 QTRT2 PKIA CCNT2 FZD1 C8G PAX6 SMN1 ELP4 SLC25A20 IDH1 LYAR SOX12 SPINK2 RPF1 BSG HPRT1 PTPN13 SIPA1L3 RPN1 ZFYVE16 MROH8 ATP5ME MDK PAX3 SIGMAR1 B4GALT6 PFN1 OTUD6B TARS2 COL6A1 PDSS1 BARHL2 COL1A2 ADAMTS5 RTN4RL1 KCNE3 TUBB6 MPPED1 CCND2 TXNRD1 HSPE1 IVNS1ABP ROR2 CBX1 DACT2 EMX2 RAB11FIP4 ADGRL3 HNRNPM FNDC3A C1QL1 MGA AFDN RPL7 MTSS1 HMMR HNRNPK NPM3 ZNHIT3 IDI1 USP11 OAZ1 ZIC4 ARID3A SEC61G H2AZ1 MDN1 RPS28 ID2 PRIMA1 SLC66A2 SRCIN1 WNT7B ARNT2 MSX2 RASL10B CPE GAR1 SOX1 TFE3 NRG1 RPS14 NRIP1 RFX4 DPH3 RPA3 APPL1 MRFAP1 RPL27 SLC13A4 FOXG1 DHX32 ADRB2 MEIS1 EEIG1 ING1 WDR43 WBP11 ZSWIM6 ARHGAP33 NCBP2 CDH15 CCDC187 YLPM1 NR2F2 AAMP LSAMP HEBP1 PIK3C3 OTULIN ETNPPL TMBIM1 STAP2 DAND5 RBMXL1 DBX1 USP15 DHCR24 KDM4A PCDH18 PSMC3 EIF2S1 SCUBE2 DBI ZC3H6 TRPC4 UQCRB ACLY PJVK LRRC59 OXA1L ZIC3 PPM1L CCT3 CCDC34 UBE2G1 UPP1 NSG2 SCUBE1 KMT2C PLAGL1 PTMS NKX6-1 ROMO1 CRELD2 UBE2H ALDH1L2 STK3 FOXB1 BMP4 RPRM BACH1 GNA14 PBDC1 DDX18 RPL3 LCMT1 TLN2 EDN1 EHBP1L1 PRDX6 PSMD6 PTMA IFT52 PHKB FNBP1L SLC7A1 ESPN LBX2 ALDH1A2 PAPPA KLHL23 RPL34 DACH1 MVD HSD17B8 TECR PLCH1 TEC IDH2 RBM3 EEF1B2 KNSTRN BNIP3L KLHL14 RGCC H4C16 DTNA SEC11A UTP14C DCAF8 RPS7 THBS4 SOX21 TSPAN13 SLF2 LRRTM3 PPP6R1 MTFR1 H1-0 ADGRB1 BATF3 GAPDH TLE5 ST8SIA4 UBE2R2 RPL29 EEA1 MN1 WTIP TMEM256 OGDH TALDO1 RAB11FIP2 MTUS1 HSPD1 SINHCAF NDUFB11 AKIRIN1 TOX3 AKAP12 MEX3A TMEM263 CYP51A1 ERI3 NR1I3 PCMTD1 WNT16 TFDP1 MRTO4 CNBP PRDM1 CPNE5 DHX15 NDUFC2 POLR2D EFNA5 PABPC1 PUM3 RRM2 GLS BICRA MTTP HNRNPU NCAPH2 PTP4A3 ACSL4 CXADR CETN2 MIX23 RXRB BSDC1 RAMP2 HSD17B7 ADGRV1 RPL6 SLC35B1 PHYKPL ARID2 CRYGB EGFLAM MGARP PGLS MID1IP1 TPBG ZBTB10 SAMD4A NKX2-4 SOX3 HAPLN3 PPIA ABRACL TOP1 EIF3F TUBA1B MYLK SDF2L1 RARS1 RPS20 DBX2 BCL2 EID1 GOLM1 ZFP36L1 SFRP1 HCK
Column: media-11.xlsx-forebrain-gene

Paper: PMC11370589 (part 1 of 3)
